Paper: PMC9522856
Source: Rummagene, which extracts columns of genes from supplementary tables. Genes are given as human symbols even where the study used another organism, and not in the table's order.

Column: 41467_2022_33282_MOESM11_ESM.xlsx-b_DEPs_of_XHSG_and_XHNSG-Gene_Symbol
Caption: sensitive to XELOX combined with anti-HER2 targeted therapy (Supplementary Fig. 5e and Supplementary Data **8**)  Supplementary Data 8
Genes (237): PEA15, USP34, USP9Y, DDHD2, MUC5AC, SLC30A5, LRRC1, RNF181, CAPN5, TBCC, BMS1, KDELR1, TSPAN8, SCAF11, VTI1A, LAMC2, APAF1, DCPH1, AP1G1, TRAPPC2L, CSTF2T, TNIK, SZRD1, TTN, RIOX1, TPP2, PBX1, KRT80, GBA2, C4orf33, MT-ND2, MED4, POLR1A, ACSF2, DDX60L, KDM2A, SH3BGRL2, CLIC2, ZNF706, SEL1L3, ENTPD5, MPV17, FAM162A, LPCAT3, AIP, FN3KRP, DDX27, ELP3, HERC2, TEP1, PTGES3, TAF6, RHOC, MRC2, CFL2, ELF1, YBX3, BPNT2, RNF25, RBM3, RCSD1, TMEM94, PLIN4, MTIF2, LLGL2, BRD8, S100A16, UBXN6, CHI3L1, MGST1, ANK2, B4GALT4, APBB1IP, HNMT, SLC44A1, OTULIN, ATP11B, CLDN7, BSDC1, GUK1, ETAA1, CYP2S1, GUCY1A1, PARP12, CDC42EP1, AKAP9, HGD, GRAP2, UQCRQ, MEMO1, CD63, CD81, HSPA4L, PBK, CDC50B, UBE2S, DES, ARL6IP4, CREG1, PHC2, STK17B, MRPS18A, OCA2, MRPL48, HSPE1, BUD23, UQCC2, CYBA, LGALS4, ACP3, TELO2, BOP1, CAPN8, TTC39A, SELENOH, ATP5F1D, COL4A1, TMEM45B, ADH4, ACBD5, DAZAP1, MGST3, DHX38, GTF2F1, SPON1, QSER1, PPP3CC, ME1, ADPGK, LSM2, PPFIBP1, APIP, PSMB6, STEAP4, MTG1, GPALPP1, CEACAM1, RAB3GAP1, ARMH3, PTPRCAP, CHORDC1, KRT73, SCIN, SEPSECS, PDCD11, NBAS, NIPSNAP3A, ADAP1, LMF2, DECR2, TMEM63A, NT5C, ANAPC13, SYK, KXD1, ESYT2, NCF2, UBE2Q1, DHCR24, SYNPO, MPC2, SLC25A35, SLC44A2, DNASE2, IRAG1, TACSTD2, EPS15, ARRB2, PIP4K2B, DDAH2, POMGNT2, PIK3CA, PSMD5, SLC35D1, LNPEP, TNRC6B, KHNYN, TIPE2, TRIM14, MRPL3, COX15, EIF3F, INTS9, TP53BP1, QKI, PPIG, SCRN3, SLC61A1, ATP6V0A2, DPYSL4, EPS8L3, RHEB, ITSN2, ARHGEF17, CANT1, NRAS, CD47, WDR18, B4GALNT3, OSBPL1A, MLXIPL, RRAGC, ECM1, RBMXL1, KIAA0319L, NHSL3, FLG2, B3GNT6, MALRD1, HSPA6, MSLN, IFIT5, DOP1B, WDR26, PSME4, SUGP2, CIAO2A, PKP2, RAMAC, OCIAD2, ACOX1, DDR1, WDR81, DHFR, DOCK11, PGLYRP2, MMP7, MED14, PRPH, IL1RN, LAX1, DDX60, C1orf198, SMTN, PYM1, CADM1, FKBP10
